Paper: PMC12663307
Gene lists read by software from the paper's tables and supplementary files (Rummagene). Names were converted to human gene symbols, whatever the organism studied; row order is not kept.

Column: 41598_2025_26836_MOESM1_ESM.xlsx-Table_1-Unnamed_13
Genes (259): AARS1 ACADVL ACTA1 ADSS1 AFG3L2 AGL AGRN AIFM1 ALG2 ALS2 AMPD2 ANO10 ANO5 AP4E1 APTX ARHGEF10 ASAH1 ATL1 ATM ATP13A2 ATP1A1 ATXN2 BAG3 BICD2 BIN1 BSCL2 C19orf12 CACNA1A CACNA1C CACNA1G CACNA1S CAPN1 CAPN3 CAV3 CCDC78 CHAT CHMP2B CHRNA1 CHRNB1 CHRND CHRNE CLCN1 CLN3 COL12A1 COL13A1 COL6A1 COL6A2 COL6A3 COLQ COQ4 CPT2 CRPPA CRYAB CYP2U1 CYP7B1 DCTN1 DDHD1 DES DHTKD1 DMD DNA2 DNAJB2 DNAJB6 DNM2 DNMT1 DOK7 DPAGT1 DST DYNC1H1 DYSF ECEL1 EMD ERBB4 ERLIN1 ERLIN2 ETFA ETFDH EXOSC3 FA2H FBLN5 FBXL4 FGD4 FHL1 FIG4 FKRP FKTN FLNA FLNC FUS GAA GAN GBA2 GBE1 GBF1 GDAP1 GFER GFPT1 GJB1 GJC2 GMPPB GNE GRM1 GYG1 HACE1 HARS1 HEXB HINT1 HSPB1 HSPG2 IGHMBP2 INF2 ISCU ITGA7 ITPR3 JAG2 KCNC3 KIF1A KIF1B KIF1C KIF5A KY LAMA2 LIMS2 LMNA LMOD3 LPIN1 LRP4 LRSAM1 MAG MAPT MARS1 MCOLN1 MEGF10 MFN2 MGME1 MICU1 MME MORC2 MPV17 MPZ MTM1 MTMR2 MTO1 MYBPC1 MYH14 MYH2 MYH7 MYO18B MYOT MYPN NDRG1 NEB NEFL NEK1 OPA1 OPTN PCYT2 PDK3 PHKA1 PI4KA PIEZO2 PITRM1 PLEC PLEKHG5 PLIN4 PMP2 PMP22 PNKP PNPLA2 PNPLA6 PNPLA8 POGLUT1 POLG POLR3B POMGNT1 POMT1 POMT2 POPDC3 PRKCG PRPH PRPS1 PRX PSEN1 PTRH2 PUS1 PYGM PYROXD1 RAPSN RBCK1 REEP1 REEP2 RETREG1 RNASEH1 RTN2 RUBCN RYR1 RYR3 SACS SAMD9L SBF1 SBF2 SCN2A SCN4A SCO2 SDHA SELENON SETX SGCA SGCB SGCD SGCG SH3TC2 SIGMAR1 SIL1 SLC12A6 SLC18A3 SLC33A1 SLC52A2 SLC52A3 SMCHD1 SMN1 SNX14 SOD1 SORD SPAST SPG11 SPG21 SPG7 SPTLC1 STUB1 SYNE1 SYNE2 TARDBP TBK1 TCAP TFG TGM6 TIA1 TK2 TNNT1 TPM1 TPM3 TRIM32 TRPV4 TTN TTPA TTR TUBA4A TWNK TYMP UBA1 VAMP1 VCP VPS13D VRK1 VWA3B WASHC5 WNK1 ZFYVE26

Column: 41598_2025_26836_MOESM1_ESM.xlsx-Table_3-Table_3_Genes_that_are_included_in_the_gene_panels_for_targeted_sequencing
Genes (62): ACTA1 ACVR1 ANO5 BAG3 BIN1 CASQ1 CAV3 CCDC78 CFL2 CHCHD10 CNTN1 COL12A1 COL6A1 COL6A2 COL6A3 CRYAB DES DNA2 DNM2 DYSF FHL1 FKBP14 FLNC GNE HACD1 HNRNPA1 HNRNPA2B1 ISCU KBTBD13 KLHL40 KLHL41 KLHL9 LAMP2 LDB3 LMOD3 MATR3 MEGF10 MSTN MTM1 MTMR14 MYBPC1 MYBPC3 MYF6 MYH14 MYH2 MYH7 MYOT NEB OPA1 ORAI1 PABPN1 PLEC POLG PUS1 RRM2B RYR1 SELENON SIL1 SPEG STAC3 STIM1 SUCLA2

Column: 41598_2025_26836_MOESM1_ESM.xlsx-Table_3-Unnamed_1
Genes (61): AMPD2 AP4B1 AP4E1 AP4M1 AP4S1 AP5Z1 ARL6IP1 ARSI ATL1 B4GALNT1 BICD2 BSCL2 C19orf12 CCT5 CYP2U1 CYP7B1 DDHD1 DDHD2 ENTPD1 ERLIN1 ERLIN2 FA2H FLRT1 GAD1 GBA2 GJC2 HSPD1 KIF1A KIF1C KIF5A L1CAM LYST MAG MARS1 MTRFR NIPA1 NT5C2 NT5E OPA3 PGAP1 PLP1 RAB3GAP2 REEP1 REEP2 RTN2 SLC16A2 SLC33A1 SPART SPAST SPG11 SPG21 SPG7 TECPR2 TFG USP8 VPS37A WASHC5 WDR48 ZFR ZFYVE26 ZFYVE27

Column: 41598_2025_26836_MOESM1_ESM.xlsx-Table_3-Unnamed_2
Genes (54): AP4B1 AP4E1 AP4M1 AP4S1 ASB11 ASPM ATR ATRIP BUB1B CAPN10 CASK CDK5RAP2 CDK6 CEP135 CEP152 CEP63 CHMP1A CPAP DYNC1H1 DYRK1A EXOSC3 H4C2 KIF2A KIF5C KNL1 MBD5 MCPH1 MED17 NHEJ1 NIN PCNT PHC1 PNKP PQBP1 RARS2 RBBP8 SARS1 SEPSECS SLC25A19 SRD5A3 STAMBP STIL TAF2 TMEM135 TRAPPC9 TSEN2 TSEN34 TSEN54 TTC5 TUBG1 VPS13B VRK1 WDR62 ZNF335

Column: 41598_2025_26836_MOESM1_ESM.xlsx-Table_3-Unnamed_3
Genes (53): AGRN ALG13 ANO5 CAPN3 CAV3 CAVIN1 CHKB COL6A1 COL6A2 COL6A3 CRPPA DAG1 DES DMD DNAJB6 DNM2 DOK7 DPM2 DPM3 DYSF EMD FHL1 FKRP FKTN GAA GFPT1 GMPPB HNRNPDL ITGA7 LAMA2 LARGE1 LMNA MYOT PABPN1 PLEC POMGNT1 POMK POMT1 POMT2 SELENON SGCA SGCB SGCD SGCG SMCHD1 SYNE1 SYNE2 TCAP TMEM43 TNPO3 TRAPPC11 TRIM32 TTN

Column: 41598_2025_26836_MOESM1_ESM.xlsx-Table_3-Unnamed_4
Genes (50): ABCB7 ABHD12 AFG3L2 APTX ATM ATN1 ATXN1 ATXN10 ATXN2 ATXN3 ATXN7 BEAN1 CACNA1A COQ8A CYP27A1 DARS2 DNMT1 FGF14 FXN ITPR1 KCND3 MRE11 MTPAP MTTP NOP56 NPC1 NPC2 OPA1 OPA3 PDYN PEX7 PHYH POLG PPP2R2B PRKCG SACS SETX SIL1 SPG7 SPTBN2 SYNE1 TBP TDP1 TGM6 TTBK2 TTPA TWNK VAMP1 VLDLR ZNF592

Column: 41598_2025_26836_MOESM1_ESM.xlsx-Table_3-Unnamed_5
Genes (44): ACTA1 ADCY6 AGRN ALG14 ALG2 CHAT CHRNA1 CHRNB1 CHRND CHRNE CHRNG CHST14 CNTNAP1 COLQ DNM2 DOK7 DPAGT1 ECEL1 ERBB3 FBN2 FKBP10 GFPT1 GLE1 LAMB2 LRP4 MUSK MYBPC1 MYH3 MYH8 NALCN PIEZO2 PIP5K1C PLEC PLOD2 PREPL RAPSN SCN4A SNAP25 SYNE1 SYT2 TNNI2 TNNT3 TPM2 ZC4H2

Column: 41598_2025_26836_MOESM1_ESM.xlsx-Table_3-Unnamed_6
Genes (42): ABHD5 ACAD9 ACADL ACADM ACADS ACADVL AGL AMPD1 CPT1B CPT2 ENO3 ETFA ETFB ETFDH GAA GBE1 GYG1 GYS1 HADH HADHA HADHB LDHA LPIN1 PDHA1 PFKM PGAM2 PGK1 PGM1 PHKA1 PHKB PNPLA2 POLG2 PRKAG2 PUS1 PYGM RBCK1 RRM2B SLC16A1 SLC22A5 SLC25A20 TAFAZZIN YARS2

Column: 41598_2025_26836_MOESM1_ESM.xlsx-Table_3-Unnamed_7
Genes (25): AARS1 ASAH1 ATP7A BICD2 BSCL2 CHCHD10 DCTN1 DNAJB2 DYNC1H1 EXOSC8 FBXO38 GARS1 HSPB1 HSPB3 HSPB8 IGHMBP2 LAS1L PLEKHG5 REEP1 SCO2 SLC5A7 TRPV4 UBA1 VAPB VRK1

Column: 41598_2025_26836_MOESM1_ESM.xlsx-Table_3-Unnamed_8
Genes (10): ATP2A1 CACNA1S CAV3 CLCN1 HINT1 HSPG2 KCNA1 KCNE3 KCNJ18 SCN4A
